Paper: PMC10299921
Source: Rummagene, which extracts columns of genes from supplementary tables. Genes are given as human symbols even where the study used another organism, and not in the table's order.

Column: 40291_2023_656_MOESM3_ESM.xlsx-All-Unnamed_5
Caption: Supplementary file3 (XLSX 24 KB)
Genes (9): BBS1, CACNA1F, NR2E3, PRPF31, REEP6, RP1, RP1L1, RP2, USH2A
